Source: Rummagene, which extracts columns of genes from supplementary tables. Genes are given as human symbols even where the study used another organism, and not in the table's order.

Genes (2279): ERBB3 RTN1 CD46 HMBOX1 SLC11A2 ACSL4 EPB41L2 NASP SLC35D2 ZNF565 ANKRD36B MAPK1 TPR IMMP2L FCHO2 ACTB USP47 SGK3 NUDCD3 RBBP6 ADAMTSL3 ZDHHC21 TCF20 PLD3 SSBP1 KHDRBS1 CEP192 CTNND2 SGMS1 CADM2 HNRNPU GNB1 FMNL2 FAM120A ZNF638 GRIA2 TBCK TANC1 FOLH1 PIAS1 CAMK2D RBM26 SH3D19 SVIP KLHL32 SLC30A9 HERC3 GNAO1 FUBP1 ELAPOR2 MTR KAZN PCBP2 ESRRG STOX2 SBF2 FBXL17 ANKRD10 ABHD6 PADI2 HSD17B4 LUC7L2 RALGPS1 KAT6B LUC7L NCOA1 RAF1 OSBPL8 UGP2 PRUNE2 PDE8A C10orf90 PTPRS SEL1L ITPKB AFF1 FTL FNIP1 HNRNPR PTEN KLF13 CPSF6 RAB3IP MAP7 SESN1 CDH19 CUX1 NR6A1 PDZD2 RAD21 DDX6 PPM1K PDE4DIP NEK1 AFDN PSPC1 GTF2F2 CSNK1A1 NFIB EHBP1 EHMT1 SCAF8 CACNA2D1 HEATR5B DCAF8 CDH20 NFIA LMF1 POGZ SLC5A11 HEATR5A NEMF AUH LONP2 PIAS2 ARIH1 HDAC8 STIM2 THOC1 C1GALT1 ZNF438 CMSS1 MOG TLE4 USP31 NBEA ANO4 CBR4 NDUFAF6 ZNF518A DENND4A ZBED5 ATP8A1 SLC25A27 CRADD AHI1 PRNP FAM177A1 BTBD8 GRID2 PSIP1 TBC1D5 HACE1 COA1 LRP1B MARCHF1 ANAPC10 FA2H MKLN1 DPP8 SEMA5A INVS SYNRG REPS2 ARID4A SLTM CHN2 LAMP2 OTUD7B KMT2C DNAJC6 KCNH8 AVL9 RCAN2 CREB3L2 PRMT3 PLXDC2 OMG GNAI1 MICU1 MTCL2 FNBP4 ANXA4 PAAF1 UBR5 SLC1A3 DICER1 NCAM2 AGTPBP1 FBXO21 WDPCP ZNF654 LDLRAD4 GCC2 PKN2 SH3RF1 PIK3C2B MYCBP2 ELOVL6 CAMKMT ZNF680 WDR20 TIAM1 MDM4 JAKMIP3 FYN DBNDD2 SLC25A13 SIPA1L1 METTL16 ABI2 FAR1 METTL15 EP400 PHF14 PLLP NUCKS1 ATF6 TMEM98 TMTC2 TULP4 PTPRE RTKN MRPS28 RECK TNRC6B MARK3 USP24 MYO9A GPSM2 B3GAT1 TERF2IP SNX9 PCGF5 RPAP2 ANKRD17 SEC14L5 KIF5C SPIDR ARPP21 BBS2 PPP3CA SMG1 GALNT13 HMGN3 TBC1D32 NR1D2 KDM4C CNOT1 TLK2 R3HDM2 LRIG1 NEO1 DPYSL2 SECISBP2L MON2 NSD1 ZNF248 HEPACAM LIN52 IARS1 HNRNPDL MAP4K4 RGL1 SRCIN1 PPP2R5C RAD51B NACC2 PREPL IRS2 SH3PXD2A GOLGA4 ARID4B ZNF704 ATAD2B DENND1A RALGDS ADAM12 SEC63 GAB1 TTC17 PRKCE HERC2 RNF115 DHX36 SPATA13 TNIK GIGYF2 PWWP2A TMEM59 FOXP1 CBLB TUT4 EMC2 KIF1B TIAL1 MYO5A CRYL1 ZFAND3 OPA1 DTNA RPL37A NDFIP2 LCOR RORA USP14 PPFIBP1 RHBDD1 ATXN7L1 HSPA12A ZNF532 UBE2E3 REV3L SIK2 RIN2 CLCN3 SH3BP4 ABCA5 MACF1 PLEKHA1 SEMA6D TARS3 N4BP2L2 PHC3 RALGAPA2 STT3B FIP1L1 ARFGEF2 KNOP1 ZNF708 ATP10B STAU1 ASAP1 GPBP1 TNRC6C GRIK4 GATAD2B CRBN STXBP6 RPS6KB1 MORF4L2 SORT1 PAPSS1 APBA1 MINK1 DYNC1I1 PRH1 PFKFB3 BICRAL ADAM10 CDK18 ADCY5 CLK1 TOB2 STPG2 DLG1 RAB11FIP2 ACACA PTPRF PLD1 SLC12A2 TMEM87A NFATC3 PALM2AKAP2 ZBTB44 ZNF407 CREB1 DHX9 MAP4 CAPS2 KIF16B ARNT2 HTT MAP4K3 YTHDC2 MICU3 PHTF2 RAP1B CNTN2 CSTF3 CDH13 ATG7 SLCO1A2 MVB12B SERPINI1 TTC21B UHRF2 MYRF MAP2K4 TET2 PSME4 TMEM235 S100PBP RABGEF1 BACE1 GOLGB1 ASB3 SEMA6A PGBD5 ADAM17 SS18 IGF1R RSRC1 MICU2 BCAS1 AP2B1 SERINC1 KPNA3 ADK TAPT1 ZNF506 MAP3K7 PREX2 KANSL1 RBM6 CDK12 AKAP9 CDH8 GLCE PHACTR1 MIER1 ATG13 ARFGEF3 MIB1 CUL3 RCAN1 SPATA6 EXOC2 CDH2 PRKDC ILKAP PIKFYVE CPEB2 PCSK6 FARP2 ALMS1 RNGTT BBS9 AHCYL2 KDM6A FBXO7 SRGAP1 KAT2B DOCK9 ICE2 ERBIN ZNF24 TAFA5 SYT14 RNF38 DYNC1H1 CHD1 DYNC1I2 ANKAR SLC25A46 VPS54 KIF2A DNER LRCH3 CD99L2 EFHD1 VGLL4 LIMS1 PTN PRKACB UBE2Z CD22 BBX TMEM245 PRR5L RBPJ PLPPR1 NUFIP2 FTO ZBTB1 COMMD10 ITFG1 RAB11A TRMT13 ZNF800 TTLL7 ITSN2 FAM228B ZC3H14 TRA2B ST3GAL3 SMAD2 LDLRAD3 SCLT1 AGAP3 TENT2 LYPLAL1 YEATS2 WDR11 NLK TAF15 EYA3 ZNF493 DUSP16 NFAT5 SETD5 TBL1X COMMD1 CREBRF PDE4B ZNF521 KIRREL3 TSC1 NSUN6 SNCA COPA NSD2 SLC48A1 ARHGEF12 RNF220 PRPF40A UBE2B FAM124A C9orf85 RNF217 ZC3H13 NFIX ZNF280D ARHGEF10 GCA GOLPH3 AMER2 ADD1 PIK3CB BCKDHB MAP3K4 NLGN4Y TSPAN15 TBC1D22A KIF1A CIRBP HAPLN2 CSDE1 NDUFS1 PEX5L NRXN3 ARL15 SELENOW SCFD2 ENOX1 PRKCQ SLX4IP ITCH PKNOX1 FAM193A CENPC FBXO42 RNMT HECTD1 TPPP XPO4 ZNF431 FRYL FARS2 TRPM6 KMT2E TLN2 LPP FNIP2 PUM3 PIBF1 TMCC3 GRB10 ZNF655 WASF2 SASH1 CPEB3 APPL2 RASGRF2 VPS13B KLF3 CPPED1 MARCHF7 RELCH REEP3 RBFOX2 AGFG1 ATP11A MPP2 SPNS2 SNX1 ACSL3 RNF144A THOC2 SLC38A9 LDLRAP1 WAC IBTK SHOC2 SQSTM1 AOPEP C2CD5 SLC22A23 KDM4B HIVEP3 NUBPL WDR37 CAMK2N1 LANCL1 PSMD1 SERPINB6 ABTB2 HBP1 DCAF10 DNM2 AGPAT4 LSAMP TTLL5 SYNDIG1 TUBGCP3 CERCAM SMCHD1 TET3 MKRN3 ANKH CNOT6L SFSWAP TBL1XR1 RHOU PSEN1 KTN1 PHYHIPL SAFB FOXN3 BOD1L1 GPATCH8 RFX7 SIL1 XRN1 DLG2 YWHAQ MICAL3 LDB3 SRPK2 EIF3E SLCO3A1 DNM1L UBE2G1 IWS1 PLA2G4C CCDC122 USP9Y FNDC3A TMED10 SIRT2 APIP GINM1 RTTN DENND11 EVA1C IVNS1ABP PALS1 ATL1 RFFL SETX AMPD3 PCDH10 TJP2 SRRM2 SETD2 MTSS1 IQGAP1 POC1B APPL1 RNF111 EML2 CDK6 CCDC92 HLCS ATP2C1 JAK1 RAB7A KLHL3 CAMSAP2 NUMB PRIMA1 CEP97 KATNBL1 DZIP3 GPM6B PPP3R1 SPG7 MEGF9 CALM1 RALY PROX1 MORC3 FAXDC2 CLDND1 MLLT3 PPA2 STK3 TTC1 ZNF33A DST GLDN SMARCA2 IQCJ-SCHIP1 PTBP2 UBXN2A PPP1R12A WDR33 EIF3H NT5C2 PRR14L ERMN PREX1 CPEB4 ARID2 PHC2 WDR41 PPIP5K2 TRPC4AP NKX6-2 CNTNAP4 RASGRF1 ZXDC CPEB1 PKD2 ZCCHC24 LRRC8B DGKI PCCB NR2C2 ZKSCAN1 KLHDC1 APPBP2 YIPF4 CCNL1 PDCD6IP NTRK2 COBL ITGAV FAM168A APP DENND2A PPA1 SPOCK1 ATXN1 TNPO1 STARD9 R3HDM1 SGCD SPAG9 SRSF11 PPP2R2D QDPR POU2F1 SESTD1 MEIS2 FDFT1 GAB2 CLDN11 SH3TC2 CCSER2 TMEM230 SPAST ZNF529 FUBP3 HDAC9 RICTOR UVRAG RPRD1A PTPN11 RPTOR SELENOP VPS41 WWOX USP32 YME1L1 PRDM2 CHKA MRTFA PPM1H RALGAPB PLCL1 ULK2 CEP63 ARHGAP5 TATDN1 TTLL11 PHACTR4 TXNL1 ENPP2 XRCC5 GCFC2 PTPRA ASPA HIBADH TMEM165 CXADR SHC4 TRRAP RYBP TRIM13 RBM25 INO80 DOCK5 ANKS6 ZNF717 PTPRJ MAPK8 CFLAR AGO2 TBCD GAPVD1 PIP4K2A CNP WWP2 CCAR1 TMEM184B SCARB2 PDE1A ITM2B WRN VPS35L ZEB2 MARK2 RTN4 CYRIB KLF7 TAX1BP1 CHD7 CSRP1 ERCC6L2 CCDC88A EDIL3 USP37 ZNF483 ZBTB35 DIPK1A CDK19 RBM48 TMEM14B LRRFIP2 ALCAM ANKRD11 STAU2 HNRNPA3 CFDP1 BMPR1A CSTPP1 LRRC1 MDM2 MGA CSNK2A1 RCOR3 NUP210L TRAPPC12 LMBR1 CCP110 TTL NAA15 DTNB IKZF2 CDC42BPA PPIG PAN3 CALD1 GPRC5B SNAP23 MDN1 UNC79 PHF20 PAPOLA MAP1B NDRG2 CD47 ATP6V0A1 GRID1 CASK RNF213 MYO9B KIAA0232 PTPN12 PTGES3 PIGC EMSY CCDC7 PSAT1 SORCS2 SMARCC1 APOLD1 UBAC2 FIGN CLASP1 SON MFF ASXL2 POLA1 RHOT1 SLC23A2 TYW1 TSC22D1 KIF13A TAOK3 USP22 CAPN3 FAM133B UBE2G2 ACBD6 MACROH2A1 STX8 TAF3 PHIP DYNC2I1 STAG2 KIAA0586 GDAP1 FTH1 CHD6 NAV2 PARN AK5 CTNNA3 CXXC5 BOK TRIM59 ATG2B LIPA FERMT2 GOLM2 CCNH ANKRD13C DYRK1A SOX10 CDC73 WNK1 SLC9A9 NCOA7 KIF5B PTMA MAP2K5 FAIM2 GRAMD2B POU3F3 RBL2 IFIT3 TTC14 TCF12 RASSF2 DPP6 ARFIP1 RAPGEF6 SLC27A1 ADIPOR2 ELOVL7 SNX14 UBR2 HERC4 RSF1 FER JAKMIP2 PDCD4 EXOC5 AKAP11 ZMYND8 SIPA1L3 TRAPPC10 PMP22 IL6ST HDLBP KCNJ10 ELAVL3 RNF13 EPC2 MTFR1 ACSL1 ZNF780B PTPRK ACSS2 BRAF VPS13C OGT DSCAML1 PWWP3A PLEKHG3 ADAM22 CLEC16A TOP1 ST6GALNAC3 UBR1 CLIC4 EXOC6B SACS PLAAT3 WDR59 CCDC66 NBEAL1 NCOR1 ARHGAP1 URI1 FANCC ANKRD28 MAN2A2 HERC1 TTC3 DOP1A LIFR UNC5C TRAPPC8 KPNA6 ZNF326 MLH3 GLTP WIPF1 KIF21A ZNF146 TMBIM6 WASHC4 FOXO1 MAGI2 ZNF254 HP1BP3 USP33 ST13 ATF7IP MITF ZDHHC11B EPC1 RUFY3 PPP2R2B RBM33 LARP1 PLP1 LGR5 ZNF827 UBL3 CD55 EMC10 PRKN KLHL4 TPP2 KIZ FBXW11 TNRC6A ZFAND6 MYO1E RIF1 SREK1 SLC20A2 GRIA4 HOOK3 UTY MAPK14 DIDO1 DNAJB2 PRKCZ RABEP1 FAF1 ZDHHC14 DIP2C ENO4 RNF130 ATP9A MSH3 BCAS3 CANX MTUS1 CARNS1 SH3PXD2B RPS6KC1 C12orf76 ST3GAL5 STAT2 CALM2 ARMH4 TCP11L2 ZFAND5 SMG7 KPNA4 RFX3 ZDHHC9 CLOCK STRN3 AHCTF1 TFEB ENAH NOL4L PLEKHH1 TASOR2 PTGDS MBOAT2 SAMD12 RPRD2 ARHGEF7 CMTM4 SLC39A11 ARHGAP35 TAF1D NKTR MCF2L2 ENOX2 KCTD3 CHD4 PLPP3 SRGAP2 TRIM33 TBC1D15 FBXL4 SMC5 SEC62 TVP23C COL4A5 MATN2 SPATS2L ARAP2 YY1 UBR3 CDH11 CDC42 BCLAF1 ETNK1 HIP1 MGAT5 TMBIM4 NCOA2 PCMTD1 TRIM9 CLIP2 VWA8 CDK5RAP2 ARB2A USP48 PPP1R14A CDC14B MAPK6 ENDOD1 SEMA3B SYTL2 MINDY2 MTDH UBE2E1 CAND1 KANTR POLR2F ANAPC16 NRF1 SRSF4 NPRL3 CEP290 NDRG1 DSE TEAD1 DAPK2 CHD2 MAML2 SENP5 KIAA0319L SLAIN1 BAZ2B SPIRE1 OSBPL9 PIGN PPWD1 TM9SF3 SNX30 MPRIP RBM5 DDHD1 FBXO9 PPP6R3 AAK1 LSM14A CDKL1 ZNF536 KIAA1755 CREBZF EXT1 MEF2A AP3B1 WDR26 FXR1 NXPE3 FAM13B ELMO1 DNAJB6 ARID1A RSBN1L TFDP2 NCOA6 RGCC TDRD3 PPP2R2A BPTF ADSS2 NPEPPS XRN2 FBXW4 ZSWIM5 LARP4B TLK1 DDX5 MEGF10 ITGB8 ROBO1 TNKS KDM3B CHST3 CUEDC1 FAM13C NUMA1 BICD1 STX7 FAM53B MFN1 DNMT3A DNAAF9 CDC42SE2 LRPPRC CREB5 EPB41L1 ZMIZ1 SNX29 RAB6A LARGE1 SEPTIN4 FNBP1 COG5 LATS1 AEBP2 NDUFA10 XPO1 NCKAP1 SMAP1 DIXDC1 SMAD4 LMTK1 IPO9 FRS2 VPS13D ERI3 NFASC TACC1 GNG7 ASAP2 VPS8 KMT2A FBXL7 TUBB4A UBE3C RSRP1 PCNX1 NIPAL3 UBR4 PCMTD2 SSBP2 FAM107B RIC1 QTMAN MLLT10 TRPC1 ERMP1 SFPQ MPDZ FBXO11 PJA2 MTREX NCOR2 NRDC FOXO3 ZCCHC2 CPD HSP90AA1 NAALADL2 CDS2 CYP27A1 CCNY FGF1 ZZZ3 GLS IFT80 ZNF397 ITSN1 RPS6KA2 KIF3A KCTD8 PCM1 ANLN PDXDC1 MYO18A CAPN7 TRPS1 SLC60A2 DGKD RSRC2 TOP2B ZNF138 SH3GLB1 STAT5B TRIP12 QKI GATAD1 KANSL1L MBD5 GSK3B SCD5 SF1 DMD YLPM1 CDC42BPB SLC7A14 PTP4A2 CYP2J2 TRAPPC9 SVEP1 ZNF292 HDHD2 ABHD17B ZC3H6 FAM222A APBA2 EPS8 TCF4 ZDHHC20 CORO1C SPTBN1 GCLC DENND5B TSGA10 NSL1 DCAF17 CLIP4 NR3C2 OLA1 ZHX3 SYNJ2 CA2 AFG2A CAB39 SERINC5 EPHB2 NAPEPLD SUMF1 HS3ST5 MAG H2AC6 RAB1A SP3 ASPH FBN1 CTDSPL2 ZFYVE16 GPBP1L1 RBBP4 MXI1 NEK9 ATP1B1 NTM ABCG1 PSAP TMCC2 TMCC1 RNPC3 EXOC4 ADAM19 FGFR2 SCGB2B2 BTAF1 NAA16 DPYD NDFIP1 NCBP3 MAP3K2 C21orf91 SMYD3 EPN2 UBE2E2 XPO6 DNHD1 RAB10 ZFHX4 ANAPC5 FHIT MORF4L1 ZNF608 SND1 NCKAP5 SREBF2 PDS5A CORO2B AUTS2 MYO1D ZCCHC7 ZMAT1 ZFC3H1 CSGALNACT2 PLEKHM3 ELL2 SPATA22 ELP4 ROCK1 WDFY2 HSD17B3 FTCDNL1 INO80D SOBP N4BP1 ZNF609 ITPRID2 IFT88 TASOR BAZ1B MRPS31 DENND4C ZNF148 USP15 RAB2A STXBP3 CMIP BIRC6 NLGN1 PIK3C3 ATR TNS1 UPF3A MT-ND3 ANKS1B SP4 FUS RBM28 TSEN15 FCHO1 SAMD4B NKAIN2 APTX AGPS BTBD9 ZRANB2 ARMH3 ENOSF1 ZNF365 NALCN NECAB1 DIP2A ELF1 BRD7 CBFA2T2 MNAT1 FNTB ASTN2 FBXW7 ARHGEF2 CUL4A ATXN2 SHTN1 PIK3CA XPA SF3B1 PRKRIP1 CERT1 BIN1 SMARCA5 ERC1 CERS4 ABL1 SGK1 UPF2 BCL2L1 UNC5B SRRM1 CLCN4 PTPDC1 ZNF207 HNRNPH3 GALK2 WWP1 PBRM1 PPP2R2C MT-CO2 NIPSNAP2 ANKUB1 POLR2J3 BRD10 KLHL24 WDFY3 MED27 EEPD1 RHOBTB1 SENP7 USP40 SLC22A15 TANGO6 HIP1R MTAP MSH2 ARHGAP32 RAP1A UMAD1 CNDP1 MED13 PTPN4 CDC27 KLC1 CEP85L UGT8 LARP6 PLEKHB1 PRTFDC1 ATOSA ANK2 NFKB1 CD164 NFIC MTURN TRA2A LRRC7 IRF2 DHX29 STX18 ANKHD1 ITPK1 CTNNA1 NPAS3 BABAM2 CECR2 SPP1 GAS7 HIPK2 DLC1 RAD50 EIF4G3 SEM1 FOXJ3 ADARB2 ACTR3 BLTP1 USP34 SRSF5 GARRE1 GALNT1 RANBP2 AGO3 CHCHD3 PLPP1 PDE5A ST7L CLTC ACYP2 UBXN4 APLP1 PCMT1 APC MAPK10 ELOVL5 PSD3 MTERF1 MAL HNRNPD YPEL2 G3BP1 CCDC82 NIPA1 SLC13A3 FKBP5 SLC4A8 PLS3 DYNC1LI2 RABGAP1 WHRN FBXL5 WAPL TTC7B CBFB PPM1B USP9X CTTNBP2 TRIP11 UBE3A PCDH17 PGAP1 GPR137C SPIN1 RAP1GDS1 ST3GAL4 MARCKSL1 EVI2A ZNF652 EPB41L3 ATE1 CEP128 TMEM260 SEMA3C NR3C1 UBE2K LRRC63 KCNMB4 PHF20L1 TTC28 GCNT1 CUL5 UBE2R2 FAM120B DSEL PPP1R16B LRRC8D AFMID GBF1 ATM ACIN1 EVI5L VAPA L3MBTL1 ZBTB38 UBE4B DCUN1D1 TXNIP TAB2 BNIP3L MAP4K5 SPG11 PRRC2C NT5DC1 ANKRD26 PKP4 CNOT2 EXOC6 TRPM7 HDAC4 TJP1 NSD3 UACA CCNT2 CLNS1A CLASRP SLC10A7 MBNL1 GTF2I FOXN2 SMC6 DYM CSMD2 BRD9 ANKIB1 CNOT4 NUAK1 JAM3 ZMYM4 TIAM2 LARS1 SSBP3 EZH1 ZBTB16 ANKRD12 JAZF1 AIG1 ADGRB3 ACAP2 ARID1B CDYL MAPRE2 EWSR1 SHB NCAM1 SMURF1 MPHOSPH8 MSL2 GPI RLF FANCL GLUL PHF3 VRK2 SCAF11 SLC35F5 LRBA AP1G1 TESK2 SDCCAG8 RDX APBB2 IPO11 CRYAB ZBTB20 NDE1 SOS2 PRKAR2A ARL8B CDK17 ABHD12 U2SURP INTS6 ACTN4 THADA NIPBL UBQLN1 INPP1 CNNM2 IQSEC1 PPP2R5E ANK3 TSC22D2 ARIH2 PIK3C2A SLC35E3 PURA SLC44A1 RAB3GAP1 ST18 KIF6 FGFR1OP2 NAV1 ZNF37A OSBPL1A TBC1D12 PAFAH1B1 CDKL5 ELF2 TTC7A CAPZB RAB3GAP2 HIVEP2 TCERG1 TTYH2 INF2 CNTNAP2 SEC31A RAB28 RAB11FIP4 P2RX7 TANC2 CBR1 TMOD2 CDKAL1 TAF1 PIP5K1A HIBCH KATNIP RB1CC1 RASA1 MARCHF8 DHX15 USO1 RASGRP3 MAML3 PTPN13 SLC25A26 SFMBT2 CELF1 CEP170 UBE2H UBE2D3 ZNF277 TMEM63A RARS2 UQCC1 HYCC1 ATG4C PIK3R1 CPLANE1 ERBB4 CCDC91 DOCK3 BACH2 SPART ATP2A2 RILPL1 CYTH1 NDST1 KDM2A CDK8 BTBD3 MTMR2 PUM2 CNKSR3 ZNF782 RABGAP1L CTBP2 ANKS1A RRBP1 RAB40B LUC7L3 CEP350 PUM1 ZNF644 HNRNPA2B1 COLGALT2 KMT5B TUBA1A DPYSL5 ECPAS NPHP3 PXK SIK3 DNM3 GAREM1 TMEM144 DMXL1 TOM1L2 SNRNP70 ZER1 AASS SUGT1 ABCA8 PICALM OSBP2 SECISBP2 ABCA2 ZZEF1 MEIS1 EVL CRYBG3 VEZT TFCP2 AMN1 NEGR1 ARHGEF37 FRMD5 C11orf58 RNF170 PACS2 UBN2 PER3 RC3H1 TMEM135 HMGB1 KAT6A DIS3L2 STMN4 STARD13 ANKRD36 SLC31A2 TRIM24 MTMR10 TMEFF1 NUP98 TMEM123 NEK7 SYT9 FOXK1 L3MBTL4 CPM NINJ2 RASSF4 CWF19L2 MOB3B STAT3 WDR44 ICE1 DEPTOR ATRX DRC8 DOCK1 SHPRH SRGAP3 LSS KANK1 UBA6 PRRC2B ZHX2 PDE1C RYK VSTM2B SUPT3H DAAM2 SNX27 FEZ2 CTIF PDE7A SOS1 IGSF11 MTCH1 SCFD1 VPS53 MPC1 EEIG1 MFAP3L MYO6 ZMYND11 GNAQ NUP214 MRPS5 TRIO ZNF462 PDS5B SLC38A2 LHPP ZBTB37 SMG6 FAM135A SCD MOSPD2 CAPZA1 HECTD4 SPRED1 DNAJB14 INSR PRMT2 RALGAPA1 PLD5 PIEZO2 PNISR BRWD1 TPD52 MBTD1 GANC MAGI1 KLHL2 PHKB BRD4 FAM222B PTCD3 ARID5B LHFPL6 PPP1R21 CILK1 RAPGEF5 UBE2W STAM TTC19 FAN1 RBMX SNX6 VMP1 MIGA1 CNTRL AMD1 ACTN2 MAN2A1 ZDHHC17 STXBP5 ELP2 SEC24B POLK NHLRC2 SHROOM4 DGLUCY DOCK4 VPS50 SH3GL3 LRP6 MYSM1 SH3KBP1 CREBBP ADD3 SMARCAD1 NOS1AP PRP4K ZIC1 NIN DPH6 HNRNPC LNPEP ARHGAP22 ZFR LCORL BCL2 YTHDC1 TRIM44 HACD2 PTK2 CLASP2 HECW2 WDR7 PCCA LPAR1 RERE MBTPS1 RUFY2 INSYN2B TMEM64 SGIP1 DYSF MAN1A2 CHM MARCHF6 ATF7 SLMAP ARHGAP17 GATM FEZ1 COP1 YWHAE PAK2 PIGU OPALIN NDUFAF2 TMC7 SH3YL1 GLG1 ALG13 AFF4 ARGLU1 FUT9 BORCS5 FUT8 NSMCE2 SNX13 TTBK2 SENP6 KRIT1 KIDINS220 ARMC8 KIAA0930 PPFIA2 CADM1 XRRA1 APBB1 SEPTIN7 LRRC4C CYP20A1 PON2 ZRANB3 KPNA1 XPO7 HNRNPH1 HBS1L DDX17 TBCA NFE2L2 ERP44 RASA2 CDK13 BTBD7 DIP2B EVI5 TRMT11 EPG5 USP54 WASHC5 PBX3 AGAP1 PPP2R5A NSRP1 ASCC3 SPECC1 SPOCK3 MCPH1 OCIAD1 DDX46 EEA1 CBX5 KDM5A ZSWIM6 CYB5R4 PPHLN1 NAA35 NFX1 NBAS PHLDB1 CHD9 SSH2 TPCN1 STX16 CLMN PPP2R3C JMJD1C TOGARAM1 DPF3 TJAP1 MAD1L1 PPP4R1 ATF2 PPP1R9A CSPP1 PPFIBP2 RFTN2 CPOX MCF2L MBP ATP9B RAPGEF2 LIMCH1 CRLF3 ABCD3 HUWE1 STAG1 DTWD1 ADGRL3 MAX SPEN RBM39 METTL25 TMEM117 SEPTIN2 VTI1A TP53TG5 PI4KA TTC27 PHF21A ACER3 PEAK1 RNF169 INPP5A ITGA2 HIPK3 EML1 YWHAZ NPLOC4 PPP6R2 GALNT2 ANP32A MTX2 FCHSD2 AKAP6 DOCK10 NAP1L4 TMEM181 TF FBXL20 S100B MFSD6 CDC16 ZNF721 XYLT1 CAMTA1 LTN1 PNPT1 CYP7B1 SLK FAM171A1 LAMA2 ZMYM2 ARFGEF1 TMEFF2 PPP4R3A UGGT2 PPP4R2 PDSS2 MBNL2 CTTN PAXBP1 AKAP10 NAA25 FGD4 TCF25 MAST3 OGA PLXNB1 MCCC1 MAPKAP1 SMIM14 KCNH1 PHLPP1 STRN STK39 FBXO32 ANKRD18A ADNP SLC24A2 SEMA4D MED13L BTD SEPTIN8 ARHGAP23 GREB1L TECPR2 PHACTR3 NUP58 WDR70 RB1 SYT11 PTPRD CWC27 DIPK2A KLHL28 FOXK2 COG6 KSR1 CHORDC1 SUN2 VEZF1 ARMCX4 NOVA1 CCPG1 KIF13B SLF2 HELZ GSN TRIM2 DCUN1D4 SAFB2 MTHFD2L PDE4D SRSF10 CAST TAOK1 SPTLC2 GRM3 CPNE2 ANKRD36C TMTC4 LANCL2 CDIN1 TMEM131 HTRA1 EPS15 AKT3 HNRNPM DMTF1 AMBRA1 FRMD4B RAB30 LPGAT1 CGGBP1 JARID2 WSB1 OTUD7A BDP1 KIAA1958 SGCE C1orf198 KCNJ2 RPS6KA5 LMBRD1 MOBP LRP2 KIAA1328 NPC1 BTRC TSLIG1 UBE2D2 CRTC3 HNRNPK RTN3 ATP11B PPP2R3A EP300 TSPAN5 SPECC1L ZC3H12C MSI2 MACO1 DNAJC1 PBX1 CPQ LYST ASH1L GARNL3 ASXL1 ZNF451 PPP1R12B RETREG1 MTMR7 UBE4A RHOBTB3 DENND5A ATRN PRKCA TIMP2 ABCC5 MAPK8IP3 SCAPER SNX19 CYLD MECP2 LRP4 LRRTM3 GPATCH2L ANKRD44 ARHGAP21 EXOC1 CHIC1 SLC6A1 PRRG1 CCDC144A ATXN10 PPFIA1 HHATL ZNF83 ZNF706 ZNF718 HHIP GPR37 CASD1 RFC1 REV1 AK3 ZNF91 RNF216 CUL1 CEP95 BMERB1 GPHN TCHP NAP1L1 SPPL3 MAPT NEK3 SKIC3 TANK MAT2A NF1 PPP4R3B
Column: 41467_2024_47867_MOESM14_ESM.xlsx-CI-PD_vs_nCI-PD_oligo04-primerid

Genes (5): NDUFA9 NDUFS4 NDUFS1 NDUFA10 NDUFB8
Column: 41467_2024_47867_MOESM18_ESM.xlsx-Supplementary_Figure_1-Unnamed_2

Paper: PMC11059185 (part 6 of 6)
